Paper: PMC11010357
Source: Rummagene, which extracts columns of genes from supplementary tables. Genes are given as human symbols even where the study used another organism, and not in the table's order.

Column: 40478_2024_1762_MOESM2_ESM.xlsx-Log2_copy_ratio_of_genes-Unnamed_1
Genes (47): CDKN2A, PIK3R1, CDK4, PIK3CG, CCND2, KMT2D, CDK6, MLH1, ATRX, CCNE1, PIK3CA, FGFR2, KIT, BCOR, PMS2, FGFR3, IDH1, PTEN, POLE, TP53, MSH6, EGFR, NF2, MDM2, MDM4, H3C14, ROS1, FGFR1, H3C2, MYC, BRAF, MSH2, KMT2B, SETD2, MYCN, CDKN2B, KMT2C, MET, PDGFRA, PDGFRB, H3C1, RB1, KDR, IDH2, NF1, H3-3A, H3C3
